Source: Rummagene, which extracts columns of genes from supplementary tables. Genes are given as human symbols even where the study used another organism, and not in the table's order.

Genes (9): GAPDH, STAR, APOB, DGAT2, SCD, FASN, DGAT1, PNPLA2, CYP11A1
Column: animals-13-00325.nxml--Genes
Caption: GAPDH using the 2ΔΔ Ct method. The primers used in qRT-PCR are summarized in **Table 2**  Primers for qRT-PCRGAPDHPPARγACCαFASNDGAT1DGAT2CPT1ATGLAPOBSCD1SREBPSTAR3βHSDCYP11A1

Paper: PMC9913746
